Gene lists read by software from the paper's tables and supplementary files (Rummagene). Names were converted to human gene symbols, whatever the organism studied; row order is not kept.

Genes (40): ADRA1B, ADRA2C, AGTR1, ALOX5, ALOX5AP, BTK, CA2, CCR1, COL1A1, CTSB, CTSS, DHRS9, FABP4, GPRC5A, IGF1, IL1B, JAK3, KCNA5, KCNMA1, LCK, MECOM, MMP1, MMP8, MMP9, MYL2, NGFR, NOD2, P2RX7, PGR, PLAU, PPARGC1B, PRDM16, PTGS1, RYR2, SCD, SELE, SULT1C2, SYK, TNF, WNT11
Column: 13020_2023_874_MOESM1_ESM.docx-1-Targets
Caption: 23. In addition, despite SwissADME not being reported or having poor GI absorption, crocetin [**1**]  Additional file 1: Table S1. ZCHP blood components according to ADME parameters. Table S2. Construction of network of ZCHP-components-targets-AS. Table S3. Top 10 targets scores in network PPI ranked by degree method. Table S4. Molecular docking scores

Genes (28): ADORA2B, ADORA3, ADRA1B, ADRA2C, ALOX5, BCHE, CA2, CCR1, CCR5, CTSB, CTSS, FBP1, HMOX1, KCNA5, KCNN4, LCK, LIPE, MMP1, MMP8, MMP9, NGFR, P2RX7, PDE4D, PGR, PTAFR, PTGS1, SELE, TUBB3
Column: 13020_2023_874_MOESM1_ESM.docx-1-Targets_1

Genes (5): CCR5, COL1A1, PTGS1, SELE, SYK
Column: 13020_2023_874_MOESM1_ESM.docx-2-Name_1

Genes (10): CCR5, COL1A1, HMOX1, IGF1, IL1B, MMP9, PTGS1, SELE, SYK, TNF
Column: 13020_2023_874_MOESM1_ESM.docx-3-Target

Paper: PMC10782628
